Gene lists read by software from the paper's tables and supplementary files (Rummagene). Names were converted to human gene symbols, whatever the organism studied; row order is not kept.

Genes (13): ZAP70, IL10, IGF1R, ITGAV, EBF1, CD80, SOCS5, MAPK10, LYN, PBX1, CBFA2T3, CRTAM, MAPKAPK2
Column: v1.xml-Table_1-Gene

Paper: PMC4496416
